Paper: PMC4407330
Source: Rummagene, which extracts columns of genes from supplementary tables. Genes are given as human symbols even where the study used another organism, and not in the table's order.

Column: 12885_2015_Article_1267.pdf-4-Unnamed_0
Genes (10): POTEF, PERM1, MUCL3, PRG4, RP1L1, DSPP, PRDM2, MX2, MUC4, KRTAP10-3
